Source: Rummagene, which extracts columns of genes from supplementary tables. Genes are given as human symbols even where the study used another organism, and not in the table's order.

Genes (802): ENTPD1 XYLT1 SLC16A14 URI1 KIT SBNO2 LRRN3 KLHL20 COX6B1 PAXBP1 CCDC34 MKNK1 ATP2A3 ZNF248 GPHRB TSPAN13 DDHD2 MEMO1 DHCR7 CTNND1 C12orf57 INTS6L KLF16 CAPN3 IFI27 ZNF497 KLF9 POLR2D SPDYE6 ZNF605 HMGN5 ING5 LIG3 IL15 TRIM39 RFESD FKBP2 CARNMT1 CPEB4 OBP2A COX7C ACER2 RPL36A DCC STXBP6 GTF2H4 MMP24OS BCKDHB ARFGEF3 GTF2A1 LRRC61 LRRC26 SPECC1 ARHGAP5 TFEC DMKN LYAR CRK SLC19A2 LYRM9 FAM221B ESRRG HIF1AN VKORC1L1 PTAR1 NDC1 PCSK4 ZCCHC3 RPL26 NCAM1 LEPR ZKSCAN5 RRBP1 DRAM1 HSPA2 PHACTR2 KRTDAP LRRC23 PURB RELL1 ANKMY2 ZC4H2 NDUFB2 C4B_2 CHEK1 MOCOS ERMN PNPLA4 CISD1 CAPN5 PPARGC1A ZNF165 RNGTT SLC60A1 PRKACG SLC9A6 DMRT2 ASB1 DOCK4 CCDC88A CYP2J2 BARD1 DNAI7 RPS23 LGR4 GPAM RHOC ANKHD1 FBXW11 FBXO45 SLC35D2 AGAP3 PXYLP1 TWSG1 SAMD4B RPS24 EFEMP1 CFAP96 LIN7C PCDHB2 PAEP BLTP3B NLN ABCB7 MTURN PDSS1 SERPINI1 SMYD3 MILR1 CTNNA3 ID1 ANKRD33B DHRS9 CCDC144A NDUFA13 DIPK2A GAS2 GMPR2 CD274 CTC1 TSPAN12 EFNA5 GNE ABHD11 GNB3 SSBP1 DNASE2 C5orf63 KNTC1 CCN2 FOXJ2 PLCB4 PRDM5 KPTN FRZB TMLHE UXS1 UGT3A2 DDX3Y RPL41 PDE8A B3GALNT1 RAB1B TRIM39-RPP21 MSLN CENPF SPACA9 LRRC8C DSG2 CERS6 RPL31 PBXIP1 CDH12 PRPSAP2 MTMR9 C3orf70 DDX42 TTC12 AK1 MROH6 ENO3 MFAP3L PLS1 HLA-C ZNF428 LRMDA NRTN RNF145 SVOPL RUNX1 LAMP5 NEK11 MUC3A SMIM11 ADAM9 FHIP1B ACAD8 RITA1 SRD5A3 AP2B1 RBBP8 FAM133A NLRC5 TMEM63C DMTN MFN2 BTBD3 SLA CLYBL SPACA6 CLGN IGF1 ARF3 MOB3C AFF4 ZFP36L1 ZNF782 CLTB RAB11FIP5 RNF32 NR2C2 ZNF212 POU2AF3 SNRNP35 WNT5A TJP1 ZC3H12C RPL21 BBS9 TNFRSF19 PHGDH AMT RHEBL1 PDSS2 H2AJ SPART SPATA20 PTP4A3 FMN1 KCTD3 SULF2 CTNNAL1 GATM KATNB1 NRDE2 CCNE2 SORBS1 COX6C SORT1 ZNF780A SOCS3 ALOX5AP MYL2 SPARC SGK1 PRKCB DNAJC5 PURA JDP2 MC4R TUBB6 ITGAV NFE2L1 CTNS CCDC14 ATOSB CD163L1 RPL24 ELOVL4 CPOX TAP2 CCDC6 RPS10-NUDT3 FOXP2 DNAJB5 DOCK11 USP31 CIB2 RIPOR1 UXT ASPM ICE1 ERVV-1 PGLS HEATR1 RPS26 HLA-B SELENOP SOWAHC LRCH3 HIVEP3 HECTD4 MYRIP NDUFA11 ARMCX2 TMEM176B MAN2B2 SBSPON MKI67 COG4 CADM1 KCNAB1 NUDT17 LAPTM4B MAGOHB MYO1B MAPDA AP3M1 CCDC97 NDUFB1 NDUFA8 SMPD4 DDX54 ELOB RNF38 HAUS3 RANBP9 HCK JARID2 YTHDC2 JADE2 CLCN3 ZNF326 C1orf21 C1QB ENGASE IL5RA RPL38 HGF TENT4A COL1A2 LAMP3 AKT1S1 G6PD ARL6 RPS6KA2 LSAMP PHTF2 RAB3D MAGI3 PTTG1 HECA MRPL30 SERTAD1 MX2 AREG RPS17 LRRC1 SLC40A1 UACA CKAP2L UQCC1 MVB12A IQGAP2 PEX6 ZSCAN29 RBFOX2 CLASRP TBC1D13 SULF1 GBP1 NUDT1 ANXA2R NBPF10 CCND2 WDR91 NDUFA3 CPVL PTCHD4 ETV1 AMACR ATP5F1E HECTD3 SYNGR3 SRRM5 CLDN14 KIF1B PLPPR2 QTRT2 PLAGL1 CAV2 AASS BAG3 R3HDM1 CYP2R1 RAPGEF5 ATXN2 TSC22D1 ZEB1 BCAT1 TRIM35 RBMS1 TXNDC17 HEY2 CNTN5 NUDT12 RSAD2 SAC3D1 FCRLB SIRAL1 AAMDC UBAP1 PHACTR1 MARS2 SCN9A DGAT1 LRRC58 MGST2 ALDH2 GUF1 LNP1 GGPS1 WDR5 IL10RA CDCA4 CARS1 PPP1R3F TUSC1 APOL2 TOP3A CAPNS1 SLF1 ZNF771 RND2 EML2 GBA3 MOCS1 ENTPD7 RPL35 BTRC USP46 GK RIMS2 ZNF397 RASSF6 LY75 TOR2A LIMA1 GOLM1 NUP35 DOK5 RASSF7 RND3 DDX19B RBL2 AGPAT1 MTHFD1 MDN1 TMEM8B ZNF445 PRKCSH UBAP2 SPRYD4 CKB MYBL1 BORCS8-MEF2B ZNF75D HSF2 NUB1 KCTD7 DENND1C RTL8C MYBPC2 ATP10B CFB TENM3 CCDC88C UQCR11 PHPT1 B2M MISO1 YBEY HLA-F MINDY2 PKP2 LRP6 MGST1 TAF1C DONSON GPR52 NDNF MAP2K6 NSUN7 RBMS2 ZNF599 TCEAL1 POMT2 HBB MSANTD2 SLC16A7 GPX3 STX3 PTPN23 COX7B MCM6 CFI SMAD1 CCSER1 RPS6KA3 DAB2 PPP1R17 SCAF4 PTGDR SPP1 MAP3K8 ZNF639 PDZRN4 PPIC ACSL3 SPON2 NCDN AKT2 TMSB15A CSRNP1 ZFYVE16 PTS RNF130 BUB1 MIDEAS MAPKBP1 SUPT3H TOR1A MLLT6 NAGLU FKBP9 LDLRAD4 PHKG2 TOMM7 WWC2 HPSE ID3 YJU2 ZBED11 METTL16 SLC35F2 CHP1 WDR11 RRM1 SHROOM4 TRMT5 FAM229B SLAIN1 FBXL17 GADD45A KIF6 RUNX2 GRPEL2 ARMCX1 FKBP5 RAPGEF4 TBC1D5 RPL6 RPL36 ENAH HMGCR EIF1AD BCAM THG1L PNPO CHD4 MUC1 ROR2 CASP1 RPLP2 NID2 ERRFI1 LRRC37A2 MXD1 MLLT11 BRI3 GSTM3 RNF169 HAPSTR1 DET1 ASB7 NEMP2 FAM169A FKBP4 FRAS1 FBXO22 MERTK HIP1 UQCRQ CCL4L1 CNNM2 PRPF31 SGCE TTN PTPRJ NDUFS6 POM121C TMEM255B NNT NFIA IMMP2L MAGEC1 HOXB2 RPLP1 ARL17B IL13RA1 MCRIP1 STXBP1 DKK1 RPL23 HBD SLC37A1 EXTL2 SELENOM FAM167A ARRDC4 TRIM37 MBD2 OCRL CXXC4 MAK16 AJAP1 RPS27A ASH2L FERMT2 GCOM1 USP6 RAB33A RGS20 UCHL1 TXN STAT4 PKD1 HEATR6 CRY1 ATXN10 DOCK3 ADM MAGI2 RPL37 CCDC51 EDNRB DNAAF1 MEF2B GCA UBE2E2 FBXO30 AP5S1 PRKAB2 ARSB C10orf95 SLC6A9 C4B BCL7B ELOVL7 SFI1 TSPYL4 PKIG ANKRD31 WFDC2 PLPP6 GBP5 PTPRZ1 SCD CHST2 KANK1 SLC31A2 DNAJC25-GNG10 ASPSCR1 RPS28 RFXAP DMAC2L GBP2 ITPR2 VNN2 RHOBTB3 PCBP4 PDLIM7 MKNK2 POLR3A CATSPERG IFI6 RPS14 GPR162 SNX22 RPS27L SEPHS1 HENMT1 LRRN2 TDRD1 CHRNA5 EIF2S3 STING1 TRIM45 PEX10 SYT1 SLC26A6 COXFA4 ZC3H6 RABGAP1 SLC39A8 HMGB3 NEGR1 EPHX2 KHDC1 CAMSAP1 OVOL3 SHROOM1 USF2 VNN1 RPS12 RPS3A VWA5A FKBP7 FAM241A MZF1 P3H2 CHCHD10 HARBI1 RPL28 RBM33 AMIGO2 FAM111A DEPP1 SDHAF4 CEP350 GCDH SLC6A16 METTL1 UBA52 SERPING1 TCP11L2 LENG9 CFAP54 INTS5 CERT1 ETV7 NBEA TMEM126A PTGES3L-AARSD1 TBC1D2B C2 EIF1AY TMEM267 NBPF6 OTP MMP19 C1R TMEM45A TOMM5 SETDB1 WDR25 HSD17B1 PER1 NEB SPDYE5 ERVMER34-1 SPSB2 CYB561A3 USP51 MET MTERF1 ZNRF1 SHISA2 ATF3 C2orf92 MUC20 PLBD1 TAF9B SCN3A TAFA5 PLTP CALCRL RPS6 FUS ABCB1 FAM168A GTF2F2 POU6F1 RALGPS2 GPKOW DZIP3 FAM135A ME1 KPNA5 GOLGA8S CKS2 PRR15 HOXA5 CPB1 PCDHGA8 GID4 LONP1 MED7 HABP4 MALSU1 SEC61G LRWD1 ARHGAP10 DYM METTL13 RTN4 LRRC8B MELK DAAM1 MAPKAPK2 BRAT1 ZCCHC9
Column: jciinsight-7-151482-s134.xlsx-Table_S6-Supplemental_Table_6_Differentially_expressed_genes_in_POEMS_POEMS_Non-clones_MGUS_or_MM_clones_relative_to_those_in_control_plasma_cells; jciinsight-7-151482-s134.xlsx-Table_S7-Supplemental_Table_7_Differentially_expressed_genes_in_POEMS_clones_relative_to_those_in_control_plasma_cells_POEMS_non-clones_and_MGUS_or_MM_clones
Caption: Supplemental tables 1-11

Genes (1675): RELN C2orf69 PLP2 GPRC5C STK36 VAV1 LYRM7 MAST4 FDX2 MISO1 DCAF5 FAM20B PLAGL2 FAAH TRIM62 SARDH C18orf21 CTSF PGAP3 NOXA1 PFAS CD200 TMEM267 PER1 SMG7 KXD1 TAMM41 CNTN5 ZNF772 KIF1B AP1S3 PURB CENPH SLF1 KBTBD6 SERTAD1 NPEPL1 PLSCR3 TOMM34 TWSG1 YEATS2 SAMD4B PHETA2 STRN COQ3 HPS6 FOXJ2 CAMSAP2 WDR25 LAMP3 TMT1A MUC20 ZNF654 PCNX4 ASB13 KLHL8 JDP2 SLC30A5 NLGN4X CYB5R2 MMS22L TRMT5 PPP1R12B REXO1 RPL41 SMARCAL1 TMX1 SENP2 TCEAL3 RIOK2 PRDM5 SETDB1 ZNF473 C2orf92 AFMID LRRC8D ZNF675 LATS1 TMEM79 TMEM265 SPAST C12orf76 NBPF1 UBE2E3 VIPR1 FOXC1 JAK2 TMEM45A ADHFE1 RASGRF2 TCEAL1 PDE8A MTFR1 KCNS3 RP2 MGST3 GAA CBLL1 NUP88 ADGRL2 TRIM21 SLC67A2 SLIT1 FN3K WBP1L PRIM1 ITGAV TBC1D2B EHBP1L1 C3orf70 PDCL SAYSD1 RRM2B DCAKD CCND2 GOLM1 DCBLD2 ZDHHC9 UFM1 PHLDA2 RAVER2 ATP2A3 ZNF672 CD47 KLF3 SEPHS1 EDEM3 TIMM8A L3HYPDH UBA52 ABHD14A-ACY1 FAM13B RNF180 ZNHIT6 SGF29 CCDC149 ATF3 OSGEPL1 STXBP6 BDH1 FKBP4 AKAP7 EPM2A SZT2 ATXN10 ACTR1B POU2F2 MAPDA SCNM1 CD274 FBXO46 ANKRD17 INTS15 FAHD2B VAV3 ALKBH3 TP53 PIGL PARP9 LRP1 ELL KCNQ5 PTPN23 ARHGAP23 ACTN4 RBM12B AGAP2 YY1 SHISA2 FAM111A HMGXB4 LRFN3 LMBRD2 IL12RB2 RASA1 P2RY6 AAAS BCL7B TOP3B THOC5 TASOR ETV3 ACSM3 CCDC97 KMT2D HAPSTR1 PLA2G10 PYCR3 SPDYE6 CHST2 B2M H2BC18 SNAPC4 SRGAP2 FAM50B TRIM39 ARMC9 SPATS2L HECA GLYR1 TBC1D30 EXOC6 POLR2M CCDC134 ZNF845 UXS1 ATF7IP2 SMG9 ANK3 TRIB2 ELP1 MLLT3 ADAM22 SAXO2 LSG1 PYROXD2 ZNF33B TUFT1 NFIL3 CTSW OTUD7A IRF2BPL EPB41L1 BMPR2 RNF148 HEBP1 AKT3 USP9Y COMT RAPH1 RFXAP ITPKB ATP6V1C2 NOC2L ACSL3 OCLN TK2 SH2B3 NRBP2 TMEM117 FTL SEC23A DND1 TUBA1A TXNRD1 SULF2 PRR3 ST3GAL6 MAST2 FH DGCR8 DEPP1 WDR20 SH3BGRL2 SPRED2 NCF2 SYDE2 PM20D1 CASP8AP2 RNF111 RPRD2 THEM5 KCTD9 ZC3HC1 PIP4K2B CDH9 NFXL1 MAP3K7 FGD4 NUBPL RAB42 FBXL17 PEX1 AGTPBP1 ASAH1 SYNM C2CD5 GPHRB KCNJ3 DLAT JRK PMEPA1 DDA1 SCYL2 ARMCX5 ESRP2 UBAP2 SRRM5 SLC20A2 EAF1 TOB2 CEACAM1 DDX54 TMEM65 CCND1 CHD4 TRMT1L FRMD8 FCRL2 EXOC5 FMNL2 UBR2 PTP4A3 DHRS9 CDIN1 SELENOM ELAC2 SATB1 TRIM37 TIAM1 PPP1R13B CTSL ENOSF1 PIGS ICA1 ATRN HNRNPLL UCHL1 SPIRE2 LENG8 DHCR24 GPX3 HNRNPA0 FRZB NUP133 TRAM1 HHAT RPL21 GMPR DUSP26 ECPAS MAP3K5 FCRL3 MCOLN1 SCN9A CNTN1 RARA DCBLD1 GNAQ FEM1C TMEM120B RAPGEF4 METAP1D TRIM8 KBTBD8 RASSF7 ZNF782 RPL30 TRAPPC11 ARNT H6PD BOLA1 TULP3 BMP4 NEIL2 ANKRD40 DTD2 FAM114A1 TTC5 MFN2 FKBP5 TMEM178A MON1A GSTM3 RIMS1 ATP6V0A2 GPRASP1 TSLIG3C LTBP1 PARD6B TTLL5 ITFG2 KIF3A CLDN14 ZNF827 RCAN1 ADM ITPR2 CAPN1 FRAT2 INTS14 ATP6V1B2 SLC8B1 NDRG2 MYO1E PLA2G4C ENDOD1 TEX10 L3MBTL1 MYBL1 NOA1 ZNF419 ZC3H12C ALKBH8 NOS1AP TNFSF8 C17orf67 PKD2 SPMIP6 CHTF8 AMOTL1 HDIP1 PPP1R3E HS1BP3 UBE2W B3GALT6 AHNAK PRKAR2A ADH6 ENSA LCOR NPAT DOCK10 AGBL5 RABL6 ZFYVE21 TST ZSWIM9 CSK RAB1B TASP1 SOWAHC MARVELD1 TRMT61A EVI5L FSIP1 NIPA1 PPIC RPS3A SETD7 TTPAL RIC8B NUP85 CYB561D2 LY75-CD302 CCDC137 GXYLT1 ZC3H6 QKI SP4 OXT ENTREP3 FZD4 ZW10 VPS16 BCDIN3D KCNK6 KIFBP FAM184A ZNF358 TIMELESS ABHD18 CXXC4 SLC26A6 BSDC1 PHACTR3 MAGI2 TANGO2 RBMS1 ZNF771 KDM6B ZNF587B EIF1AD FANCF RIOX1 TMEM168 TSPYL2 MYEOV SLC39A8 PTGS2 DOCK3 BCS1L TCP11L2 SLC16A14 VPS26B GCAT DYM DDX43 SIK3 SLX1A GRIA3 TRABD2A RBBP5 MOXD1 CPNE8 POLR1A TSPAN13 NUDT14 ZNF629 DDB1 ANXA1 NEB NUGGC LENG9 RFX1 DNASE2 TBL1X STIM2 RGPD1 ULK1 ZBED6 FMC1-LUC7L2 CEACAM21 KLHL21 MMP19 RERE CDYL ITIH5 SDE2 SLC35F2 UTP25 MRPS27 CLCN7 CBY1 CCDC6 TMLHE RAD52 CRAT NCKIPSD LEPROT GPATCH11 C19orf73 FEM1B GID4 TM9SF2 XPO5 PCCA RPS29 ZNF37A PRR15 RNF207 TLCD1 RPS28 FMN1 HECTD3 CTNNA3 PACS2 GPD2 OTUD7B STXBP5 GEM FGF2 RPL32 ZNF862 TBC1D10B PRKCB RABL2A SRCAP PIK3CA NPIPA3 TLE1 CCSER1 NUP43 SPN USB1 ATG9B CCSER2 SPART PRR19 C10orf67 ADNP2 EXOG FEM1A ING1 MAGED4B SMAD3 SMAD1 ACACB STING1 UBR7 ZNF630 ASCL1 NR1I3 DUS2 CBX7 ZNF417 PPP1R3D ZNF428 POMT2 LRRC1 RHOBTB3 RIPK2 CPSF4 RPS6KA2 CD69 TTC12 PRELID2 PPARGC1A DDX3Y DGCR2 FIZ1 HINFP PJA1 WNT10B DSEL MARCKS FBXO16 RPLP2 MCM6 ACTR3B DNAJC9 ARFGAP2 ZFAND1 STIM1 EPHA6 RNF220 SREBF2 SYT15 GAS6 PPP1R37 BBS7 TMSB15B TMEM150A LRRK2 DNAJC11 FAN1 ZYG11B SCUBE1 PRPF4 CKB EEF1A1 ARHGAP6 ALAD SIRT4 ZNF268 SIRPB1 PHACTR2 RNF31 ZNF316 CRK NIPAL4 FAR2 RHOT1 URGCP-MRPS24 TOE1 LRRC61 TXNRD2 SEC31B ARFGEF3 TJP1 BTBD9 KDELR3 KLC4 CFAP53 ARID2 ZNF711 ZNF587 JADE2 CBY2 PHTF2 AGPAT1 PLA2G4A LRRN1 TP53I11 DMAP1 MAP3K10 RNGTT SIN3B LIN7C MVB12A CD48 GAB3 ZNF564 ZNF416 MAP7D3 RTL8B ZNF200 SLC2A12 FARP2 MAPKAPK3 FZD6 AFF2 UPF3A CAMK1 KDSR SCAF8 HIPK3 CPQ TGFA FLVCR1 NTNG1 CTPS1 MFAP3L EIF1AY HLA-B RUNX1 OTUD4 USP25 VGLL4 IPPK NFIA SLC30A1 STX12 GOLIM4 KCNAB1 SYNGR3 GNG11 DAZAP1 TMCC1 STRN4 SLMAP C1orf21 RGS13 CDKN2D DDX20 FHIP1B KPTN ADAM9 DHX30 INSR CBS GAREM1 NRDE2 RPRD1A LRRC58 EEF1AKMT3 ATG16L2 DSN1 RPL18 PRDM10 ZNF117 MVP NADSYN1 URI1 C5orf24 CD151 DUSP16 MSL3 DOCK11 VPS45 ATG9A MFN1 PNP MAGI3 GBA3 ETV5 GPD1L MLH3 MROH8 ERMN NFKBIL1 WNT1 DNAJC12 CD276 CCR6 ZNF134 GBP2 SPACA3 ARHGEF35 ALOX5AP GSPT2 FBLN2 CHCHD10 DYRK3 ACAD11 ABHD17B GSTA4 LRRC34 CHORDC1 RAPGEF3 GMIP WDSUB1 ZNF844 FTH1 ACAT2 PEX10 KMT5A PRPS1 TET2 TTBK2 SELENOO SLC39A10 MEMO1 SELENOP RECK CARF KTN1 OSBPL1A UTP18 RPH3A CKS2 ZFAND4 AGAP4 BACH2 CAPRIN1 PHACTR1 SCIN LRRN2 FHL1 PHOSPHO2 TAFA5 HOMER1 SHOC2 RALGAPB NDNF PTBP2 FOS NAT1 DNAAF1 PTMS TEX2 RALGPS2 RELL1 ASPSCR1 ALDH2 PPP1R13L ZNF623 UBR4 MYO19 ZCCHC24 VPS35L SCYL3 SIK2 PPP1R21 NISCH HSF2 TSC22D1 HDAC5 GRIK5 SRF PIK3CB ANKRD50 PRMT3 NDUFA3 MGAT4C GTF2IRD2B MIER2 ADGRA3 ARHGEF3 SLC5A6 UBAC2 C16orf46 ZNF445 DLGAP4 NPIPB15 BNC2 MTDH ALG10 CADPS2 SV2C MS4A1 MTHFR SRD5A1 DST PXMP2 SLC8A1 HBB SLC40A1 GRK5 KRABD2 KCNK15 MCU C4orf46 SCAI CD28 ADRB2 BCL11A PTCD2 ENAH AKAP12 ARHGAP19 DLK2 SPINT1 RPS6KA3 CDKN1A TSPAN7 KDM1B CD46 PFKFB2 DIPK2A LGALSL SANBR AJAP1 SHB MYD88 DCTN5 MAB21L1 RPAP1 IGF1 GNAL ZNF595 NAA16 RPLP1 ANXA2R ATXN7 THG1L KBTBD2 MRPL4 CABLES2 ZNF639 RBFA SOCS2 CHSY3 PRPF3 GNE ZNF532 MERTK MAB21L3 PSTK QPCT MRPS25 GCDH FERMT2 CCNB2 PIK3IP1 MC4R C8orf88 C6orf47 ZNF211 SORT1 PACSIN2 P4HA2 SAMD12 CEP89 CLMP DOCK7 ERCC8 PREPL ZNF550 ZNF449 ZNF354A ZNF397 SYNJ2BP SLC12A4 BORCS8-MEF2B H2AC20 TNIP2 SPATA20 TRIM24 MOB3C SLC35G2 DBN1 DHX32 TMEFF2 TSPYL5 ZBTB10 ANKEF1 CLIC2 MIMS2 LAPTM5 CD163L1 DLST TMEM106C NCKAP1 OLR1 RNF130 THUMPD2 NIPSNAP1 PARP15 SPATA33 ZNF547 JUNB SEC22C TPM1 TCEAL2 NFE2L1 PHKA2 ZNF592 NPIPA8 H4C16 ALDH3A2 NPIPA5 TNRC6C H2AC7 ZNF761 PGRMC1 FRMD6 FAM193A YJU2 METTL22 CCDC82 COL24A1 HFE ZNF860 PLEKHA7 COG2 RITA1 MYO5B WDR55 LRRC39 H1-0 PPP3CA PDS5A CSTF3 SLC37A3 CEP170B ZNF277 GON7 BCL2L11 MTMR2 CHRM3 CYB561A3 SUSD6 SYMPK RAB36 ITPK1 TOR3A STEEP1 LYPLAL1 XPR1 MTCL3 ETV1 NR2C2 ST14 FAM217B KIF1C GLIS3 AGO1 KDM5D LETM1 KLF9 DMRT2 CRTC2 TAF9B MEX3D DPP8 KIAA1217 CDC14A SLC38A6 INPPL1 MIA2 BCORL1 RTN4 OSCAR OXSR1 PCGF3 COQ2 ELOVL4 TFEC DUSP23 SPECC1L ZDHHC24 HEY2 IFTAP PIK3AP1 ZNF248 WRNIP1 RPS12 ZNF614 QTMAN DKK1 SORBS2 MTHFD1 VNN2 PTAR1 BTRC DOCK9 NUDT1 NBPF10 GNB5 ARHGAP10 ZSCAN18 PEX2 ASB7 LY75 ZFP3 ZBTB7B KIT ZNF671 ROR2 FPGT MTUS1 RBM43 SLF2 HSPB1 GPN3 AGAP5 EXOSC6 RIPOR1 TAF1A POC1B-GALNT4 DYRK2 MAN2B2 LTBP4 ABCD3 PICK1 PCIF1 TBCK TPMT CAAP1 TMEM143 CEP78 EPCAM ZNF737 AREG PKD1L1 PRDM11 SSH1 SETD1A PGAP6 CST6 GCNA SPTY2D1 ALKBH4 ZHX3 PARP3 IL13RA1 PDCD1LG2 CCN2 CITED4 CEP76 MAP1S PLCD4 SPATA2 PPP1R11 RCCD1 HSF4 CCDC39 LRRFIP2 GFM2 FAM193B ZNF398 HSPBAP1 PARPBP EEF2K CCDC22 FAM229B RCBTB1 TSEN2 DLEC1 SLC6A9 DGKZ TLN2 ZNF804A XRCC3 MAZ TNFAIP1 ATXN7L3 PTPN12 ACOXL OBI1 RBFOX2 TRIM68 BCAS3 ATP2C1 DDAH1 EIF4E2 XPC BMI1 PLBD2 TENT5A DNAJC5 ARHGAP17 RUNX3 UIMC1 ESRRG PER3 RPS17 RAP1GDS1 PIERCE1 DENND11 NCLN APH1A DYNC1I2 QSOX1 GALNT12 CA8 RNF128 UGT8 RAPGEF5 DCC C2CD3 G6PD ACAP3 RAB32 KIAA0753 BEND5 CABYR CD4 SNAPC3 RCC1L LSAMP IER5 TSPYL4 LDHD CYBB ABLIM1 P3H1 ITGB8 FAM151B SCAF4 RPAP2 FCHO2 TANC2 HGF GADD45A BAP1 BCKDHB SOCS3 CYP46A1 PHF2 ZFY LGR4 POMC DPY19L3 IPO13 LDLRAD4 CCND3 GRHL1 ATP10B SMAD7 ALG14 CD300A PARD3 STRADB CADM1 MTMR9 LPGAT1 FAM241A COG4 KLHL18 CYP2J2 PAEP SLC16A7 SBNO2 P3H3 PRIMPOL ABCA6 MMP11 TRIM26 HTATIP2 UTS2R ANKRD52 IFT46 NBEAL1 FKBP2 CRIM1 TRIQK CNN3 GALNT3 UBTF HMGN5 LTA HLA-A NES TFE3 SPACA9 POLR3A PLAGL1 FNBP1L ENDOG PDZRN4 KCNA5 KCTD3 DONSON NEO1 KBTBD7 HIF1AN MCM5 UBAP1 ATG16L1 ZNF444 PDLIM3 SERPINI1 FCRLB TMEM9 SMARCD2 RTN2 MZF1 RBM15B AKAP1 DMWD DIAPH2 PDLIM7 MAN1C1 TBC1D10A JAG1 TAOK1 CREB5 TRIP6 RNPEP ALOX12 GDF11 AMPH SEC24B SAP30L MAMSTR ANGPTL1 PUSL1 C2CD4D NSUN7 SSRP1 PHLDA1 HEATR1 LAPTM4B ENPP4 STS FIGNL1 SYT1 VEGFC POGK RHOQ NUCKS1 BIRC6 USH2A EP300 PRKG1 PPP1R14A DDX42 CTSZ NME2 ALKBH1 KANK1 POU6F1 TRIM22 MOCOS ZBED3 FAM89A USP6 CIPC FOXP2 ACCS ZNF169 EDNRB UBL3 QSER1 RHPN2 SPDYE2B FMNL1 SH3YL1 CMIP MYPOP TCFL5 PTPRQ MTURN GGACT FCGR2A KBTBD4 BRD1 DLG3 RAB3IP SCD5 EHD3 KLHL9 CDC42BPB PTMA EMSY PYGL CAV2 PCBD1 SNRNP35 LAMC1 STK35 RFLNB RASAL2 TECTA PRKCE TGIF1 THAP4 TMSB10 ZNF138 ACTR8 GLI3 RPL36 STX4 RND3 RBM38 SLC71A2 PHKA1 FAM20C WNT5A FCRLA TGFBR3L DRAM1 NDC1 IQCN GAS2 EYS MTR UGT3A2 GOLGA8J ST3GAL1 HAUS8 DDHD2 CEP57L1 NIPAL2 PKIB STX2 GUF1 TRAPPC14 GSR INPP5A ZNF467 CTDSPL2 FTCDNL1 ADNP MTERF3 EIF2B5 ARMC12 RBBP8 GPRC5D STAM2 ZNF329 RPL37 ECD RNF26 SETBP1 SIRPD INTS5 HBD HVCN1 HDGF NLK AP1S2 EXOSC10 EIF2D ING5 CAMK2D RPUSD1 NFRKB FANCM DHODH KLHL24 DIP2B DUSP18 SNAPC2 CHPF2 PAAF1 TMEM177 USP6NL DUSP10 LRPPRC SMPD2 TBC1D8B MYNN ITPKC MTMR4 DENND1B CTDSP2 TMEM8B CBL AMIGO3 FAM24B PIK3R2 URB2 TUSC1 IFT172 S100A2 LYPD6B PIAS3 HOMER2 CD1D DNAJA3 ACTR1A MAPRE2 BTBD3 ANXA4 FAM161B TCOF1 METTL25 BBS10 DNAAF9 BHLHE41 PAFAH2 FLNB RILPL2 SLC67A1 BRPF1 RNF20 FAHD2A LDOC1 IFI44 ENTPD3 DOCK6 PELI3 ERCC1 DYNC1LI1 RPS11 FANCL CPEB3 ATF7 HECTD4 SLC39A1 NKIRAS1 EPB41L2 TOMM7 METTL13 TULP4 CSTF2T ZNF773 KLF5 XYLT1 SLC45A4 STARD13 TTC27 RFWD3 ZNF529 AP3M1 MKX NLRC5 SLC25A24 LIN54 UBQLN4 MAP2K1 CD2BP2 MYL2 SWT1 MEIS2 RAD9A EPHA4 DRC8 NFIB CYP2R1 KIF6 HLA-C MIIP PFKM NHSL3 PPID RGPD3 RPS4Y1 FBRS GABARAPL1 PTPRK ZNF776 ZNF530 ZNF609 KLHL20 SPICE1 DNASE1L1 PDSS2 ATP11A CIBAR2 ARHGAP42 DUSP6 CRCP UQCR11 TARS2 RANBP6 GTPBP6 CPEB2 STXBP1 ODAD2 SNX12 NCAM1 ECE2 PRICKLE3 KHDRBS2 PKP4 CAPN3 KIAA2013 SMURF1 IGLL5 CDAN1 TMEM145 ANKRD6 PLXNA1 CCDC144A KRTCAP2 RB1 METAP1 VPREB3 HOOK1 KIF9 FBXO38 PTGDR CALCRL PBXIP1 C1orf159 OPA3 ABCB7 MTRF1 THNSL1 PDE7A RPS27 STAT4 KLHL11 CEP135 PARP16 TGFB2 SAXO6 SFI1 ACACA TESC PIAS2 UBL4A HS2ST1 GRIP1 GCH1 ARMC6 CLCN3 CRNKL1 PARP8 OGG1 PAPSS2 AP4S1 IGF2R SMIM11 TRIP10 UBE2M ZDHHC7 CMTR2 NABP2 HNRNPU GLS2 SPEF2 ITSN1 NUDT12 TP53BP2 TG NBEA SPATA24 TFPI RPS19 CKS1B RRM1 UTY H3C4 CYBRD1 SMARCA2 CHAC2 CIP2A RPS6KA4 CD86 GAPDHS GFI1 ARHGAP5 EPHX2 MAPRE3 POLE4 NRG3 XK ZBTB40 PCBP3 KANSL1L PTPN4 SH2D4A PPM1N GNPNAT1 CMAS LAMP5 MKRN2 SMARCC1 ZMYND11 LRP6 LHFPL1 MKNK1 PPTC7 NAP1L5 PRKCSH HCCS RPL12 VPS41 PELO RMDN2 TGFBR2 PTPRG SLC16A3 TPT1 SLC25A43 VAT1 RPP21 ZBED11 YBX3 KATNA1 B9D2 PAQR3 UPP1 GALNT4 KATNB1 TAX1BP3 HLA-F RSPH3 MAGED4 TLR9 ACSL5 CNFN CCP110 LRRC37A2 ZBED4 BBC3 ZNF658 ABI3BP SIRT3 TGIF2
Column: jciinsight-7-151482-s134.xlsx-Table_S6-Unnamed_6
Caption: Supplemental tables 1-11

Genes (1278): GCNT2 ZNF778 COQ6 PHRF1 HBS1L ERCC6 PASK ZC3H10 HLA-DQB2 SNX8 BMP6 PRELID3A BCAS1 SNN ZBTB20 WDR75 ZNF154 PSME3 PSAP KCNMA1 PGLYRP2 WDR91 DMWD MYL4 PRRT3 ZNF100 ZNF681 CHUK MIER3 P2RY6 ACOT2 OXR1 RNF2 GPRIN3 SESTD1 MINDY2 OTULINL PTGS2 SOWAHD ATL1 DUSP26 CST6 ZNF805 HDHD2 SPATA24 OXCT2 FAM234A CDKN2A PIGF PLCG1 PAIP2B ZNF585B MAP3K3 ATP6V1H PNPT1 ANAPC10 SLC1A2 ELK3 SLC35A3 MYBBP1A FOLR2 NAAA NBR1 CBLB MAU2 PCID2 RBM23 EXOSC2 BCKDK NCAPG2 ZSCAN9 PPARD SLCO3A1 SELENOP ZNF182 SPATA7 TRMT2A C8orf58 RMND5B ST3GAL6 ACSS2 CCZ1 MPHOSPH8 SLC41A1 ZNF836 CASTOR1 PCDHGA8 ETAA1 VPS52 TDRKH ATG16L2 ASAP3 TBC1D3H ABHD4 SLC60A2 SLC15A2 NCKAP1 RNH1 CCNYL1 GIN1 NSMAF ZSCAN30 ARID4B SAFB2 MAMDC4 RGL2 VPS39 FGD2 SS18L1 SH2B1 UTP3 RELA EVC2 RSAD1 ARID1A RRAGC STOML1 POLM POLR2J2 QNG1 DPCD CLTA KRT18 KPNA5 LARP1B PALD1 DVL1 BRD7 BMAL1 ZSCAN16 SLC9A9 DPEP3 KLHDC3 FAM220A BLOC1S3 TOR1B NPL BYSL WWTR1 RNF19A TXNIP INPP5E IFT140 RNF25 ARHGAP27 ERGIC1 TSPAN33 RAP2A ZMYND19 COA5 ZBED5 OXLD1 PPIC SLC15A4 MAPK14 TMEM62 CYB5D1 BEX3 RLN2 SMOC1 SLC25A13 PHC2 ZNF606 SPRN TUG1 SHQ1 ZFYVE19 PPP4C TJAP1 DNAAF10 METTL4 IFT88 CORT ZNF227 PLPP2 LIMA1 LYSMD2 UBXN2B SP140 ACTR8 SLFN12L TUBB4A REPIN1 CSNK2A2 TTC31 TMC4 MBNL2 PANX1 H4C9 RETREG3 CHI3L2 MNS1 DTWD2 WNT4 TIGIT SURF4 RRN3 MTM1 SUFU NREP MIB2 ANKS3 MT1X BCAS4 ZBTB9 POMGNT1 SIRT5 TBPL1 SYT12 NAA40 ZBED1 LOX KDF1 CDK4 PPP1R35 TBC1D8 SH2D4A EVI5 L3HYPDH UBN2 NDOR1 NAPG EIF3B SMAGP HNRNPH2 CATSPERE MAP3K19 MICAL1 XRRA1 ERLIN1 POLR3K AEBP2 ZNF23 FASTKD3 PRPF38A TTC33 AGTRAP SCNN1D POLR1E ATPSCKMT SLC22A15 TSTD3P DUS3L ELOVL5 ZNF691 ZFP41 REEP6 CPSF6 CMTR1 ABHD8 BRD3 MORN4 ZNF254 DERL3 ANGPT2 CLP1 JADE3 DCTN6 SWAP70 ZNF649 BTN3A3 GSTT1 CHML TSPAN5 EEF1AKMT2 CNST SPMIP4 NFS1 PPME1 CTSB LRIF1 PRMT6 EIF4EBP2 CDK18 ECSIT EVL AKAP11 RFX3 NR3C2 BCL2 REXO4 ZNF570 CWC22 APOL3 ANXA5 ZSCAN12 MAP7 BTN3A1 RAB10 TMEM168 TTLL12 LRRC24 MRPL15 DHX33 WDR19 RAD17 ST6GALNAC6 NTAN1 TACC3 RIMKLB KCTD10 ZNF559 ZNF563 PRMT2 YOD1 BLK SFXN5 SLC25A29 ZGPAT MAP9 CLPB ZNF70 WNT6 FCSK SLC25A38 FCRLA GEMIN5 N4BP3 TERF2IP TNFRSF13B MATCAP2 KCNK12 GDAP1 CIDEB TSC22D2 LOC728743 ZNF20 ZNF250 PIAS1 ANKS6 CENPO ATAT1 TRIM69 COA7 SRXN1 TMEM161A SPDL1 MOSPD2 CCDC149 PRPF18 CCDC88B ST3GAL1 TAPBP TNFRSF10B PRKAR1B VPS26C PCGF6 MOCS2 ZNF600 C19orf38 POLR1B ZKSCAN1 DVL2 TESK2 CR2 TBC1D25 IFRD1 EIF5A OPN3 SSBP2 ACTR10 ZNF75A BRWD3 ZNF808 RALGAPA2 GNB4 ZNF432 IFT38 AHCTF1 CISH IL1A NDUFAF5 PTPRB FZD2 TFDP1 GPR107 USP50 BFAR PNRC2 KIF21A TMED8 COXFA4L2 P4HA1 ACVR1C DOCK8 WASHC5 DCAF13 PIGW SMC3 SH2D3C PM20D2 TIRAP MARK1 TMEM184A TGIF2-RAB5IF MINDY1 SYS1 SDK2 JMJD7 CNTROB IGSF8 TRAF3IP3 LIX1L PCK2 TNFSF12 ELFN2 CHIC1 UNC13D TATDN1 ZNF347 ARMC10 GOLGA8H RPP40 DDX10 ATXN2 LPAR2 RNFT1 SMCO4 SDC1 UTRN ATP6V0E1 HMBOX1 FKTN PDP2 RNASET2 ZNF501 ZBTB17 SATB1 TTC39A SPPL3 TRIM41 SNX10 C3orf52 AP3S1 MPZL3 PTK2B CUX1 HEMK1 OXSR1 EXOC2 UPF3B TMTC4 CCDC28B PIAS3 ISG20L2 OMA1 RALGAPA1 RAB34 ZBTB25 OTUD6A CERT1 IFNG ZNF12 SLC9A8 MAN1A2 TCAF1 RTL8A SNX5 DNAJC24 PALS1 GALNT7 RTP4 ZNF670 ZNF571 CD82 CD40 ULK4 ZNF737 TMEM9B DNAI4 ZNF557 NHLRC3 PALM2AKAP2 ZFP64 DNAJB9 IL17RC ANAPC4 SCPEP1 MAP3K12 DDX51 SYNE3 L3MBTL3 INKA1 MET SLC25A45 MAP4K4 CRYZL1 CPQ ZBTB42 ACRBP CHD8 CTNNA1 PXDC1 RBP1 LRRC45 PPWD1 ZNF438 MTAP TMEM220 SLC2A8 EPB41 TJP2 SPEF2 CNTN4 RBMX2 P2RY8 ABCD1 ODAD3 PEX11B PAM ZNF350 ENO3 TRPM2 DCP2 SMURF2 VPS9D1 MAGEE1 POLK SLC35A5 DHX8 WRAP53 ZNF786 BLTP1 ITPK1 SEPHS2 HRK PLEKHB1 SPCS2 RFX5 TTLL7 IDH3B RPE GRB14 NF1 BTBD7 NUCB2 DDTL DDX19A PRKAB2 NEMP1 AIMP1 DEPDC5 BRMS1 HOMER3 ISL2 BEX4 SPIN1 NOB1 FAR2 BRF2 EMC2 SNTB1 DCUN1D4 WASHC2C DFFB TMEM216 RNF157 TFEB EIF5AL1 ZNF174 ZNF799 ATPAF1 CHST12 SLC66A3 NCBP2AS2 PEX13 F12 MIGA2 PCNX4 EIF4E SLC35F1 WNT10B NCKIPSD REPS2 IPO8 PRH1 TSHZ2 LEPR SRR ARHGEF40 TENT4B TMEM170B ARL13B ESRRA CXorf38 MED22 NBPF3 RNF19B HESX1 APBA3 AGMAT ITGA8 TRANK1 MORN1 PTPRA SHPK HEATR5B INSIG1 PTPN9 SLC35B4 DELE1 EPHA10 PTK2 NAGPA SMAD4 PARS2 TAPT1 S100Z MAX CAST MIA3 SCNN1B ADIPOR2 AGGF1 ASCC1 COL9A2 VMA21 IRF2 TEX9 SPIN3 TSNARE1 SF3A3 HDAC10 SEC22B MAGEF1 CDC23 LIPT2 ZNF558 NDST2 TXLNA NCK2 GSTO2 NCAPH2 PARP4 XKR9 CYGB DBT PRXL2A CD69 ABCG2 KLF10 MANEAL AMMECR1L PHLPP2 NCOA1 SPOP CATSPER2 HS6ST1 EHBP1 MYO6 ARL11 SSH2 VRK3 GARNL3 ECT2L BCL2L1 TIMP1 SLC26A2 SLC75A1 GNB1L IGHMBP2 FGL2 TSPAN17 P4HTM RABL2B LRR1 ARHGEF1 AP3S2 MYO1C CD9 VPS37A ANKRD33B NRL CLN3 ENPP6 FMNL3 MEST CAPN2 ZNF701 HLA-B CXXC1 SHPRH TLR1 TBC1D19 SEC61A2 ASL ARFRP1 SLC37A4 RNF146 PBX2 R3HDM2 KCNIP2 FBXW4 STX1A SUMF1 TEX261 GPATCH2 SUGP1 BTAF1 C1D NOX1 DEPTOR HOPX SGMS1 CCRL2 IFITM1 AURKC ARL14EP SH3GLB2 MAST3 ITGA4 LIMS2 TMEM161B KIZ CSGALNACT1 SDCBP ZGLP1 MAPK3 CCNJ RCE1 ZSCAN32 EIF4G1 PARP11 ITPRIPL2 MID2 PANK4 NUDT4B AGPS ZNF76 ZNF181 TUBB2B NEK11 NOTCH2 SUPT3H SOAT1 ANAPC2 ADPRH DNMBP ADARB1 RNF114 SKAP1 TCEAL2 MAPKAP1 TNNC2 NCBP2 SNX30 H2AC25 TAF7 FXYD5 PTGER4 LGALS9 SPRY1 MYRFL TMEM65 PLPP3 RORA HACD4 EFCAB11 TERF2 TMEM135 ZCCHC14 NFAT5 PORCN TLR6 GSDMD PDCD10 PRH2 CERS2 SLC35F5 LDAH RSBN1L AP4M1 STX17 ZMAT5 ZBTB48 KCTD18 NAE1 ACOXL ZNF696 PPP1R16B GPR176 KLHDC10 FBXW11 EPM2A NFATC1 SLC35H1 JRKL KRTCAP2 MRFAP1L1 B3GLCT GTPBP3 LAMA5 GPR155 PWP2 PCBD2 DOP1A ZSCAN2 BTN1A1 TRIB3 KATNB1 NHLRC2 TMEM129 LZTS2 ZNF765 CAPN12 AREL1 TMTC3 KLHDC1 FKBP8 LY9 NUDT17 AUH GLB1L ERI2 TCTN1 CHEK2 PIGC TRIT1 AMPD2 DAPK1 USP5 TMEM54 EBF1 CDK2AP2 ZNF561 ACOT13 B3GALT4 ATAD1 GPR15 MKX POLR3B HSD17B12 CA11 MNT PRKCI BBS2 SRP68 SLC10A3 TAF4 MATCAP1 H2AB3 ST7L EFCAB7 PTTG1IP DLC1 IRAK2 AP2A2 TMCC3 ESS2 ZNF830 HOOK1 SCRN2 MON1B TOMM22 RPL7L1 PPFIBP2 TRMT6 MYEOV PGF PCF11 PHKB TAF1B STK10 DDR1 THBS3 AEBP1 TMBIM1 USP30 ARV1 BCL2A1 CLEC11A TARBP1 SLC25A20 NRG3 XTBD1 OSCP1 CEP72 KLF8 KANSL1L ZSCAN25 C1orf74 FECH PCTP SPATA2L UGT2A3 POLD1 ANO9 MLLT10 UBA3 GIPC1 BUD13 SYPL1 RHBDF1 VAPB ARSK DCP1B MBD3 BAIAP3 INTS10 DDHD1 SHISAL2A C1QTNF6 PRKAR1A C2orf42 DUSP3 SACS KIF27 CERK TSGA10 UNC13B RAB11FIP1 PAICS GEMIN4 SMIM5 CAPS ALOX5 ZNF605 PPP2R1B TMEM192 SIDT2 ZNF117 TFCP2 CYBB UNC93B1 ZNF57 CYFIP1 STPG1 IREB2 ATP23 INPP5F ATP6V1E2 PABIR2 ZNF664 POLR2J3 ZSCAN21 SERPINB6 RMND1 KLHL42 PHF6 LRRN1 PGAM2 ZMAT1 TSPAN7 AOPEP SLC33A2 EAF2 STXBP4 URB1 PLA2G15 PPM1M VAMP3 RGS13 SKIC3 MXI1 ZBTB45 GMFB PSMG2 OGFR CCDC102B INIP TTC5 PKN1 DHX34 ZNF101 ZNF614 SERP1 CAMK2N1 TM2D1 SLC39A14 PODXL2 MFAP1 MINPP1 IMPA2 PARG ESRP1 MNAT1 ZDHHC14 SMARCD2 LRP5 VPS4A ALDH8A1 SLC25A26 DENND2C DMXL2 CCNG2 IL18R1 ABHD2 SERPINB1 AHSA1 TMEM250 ELMO2 MIX23 MX1 NSMCE4A PHYH CEP70 SLFN11 EGLN1 SLCO4A1 CDK5RAP1 MGAT4B ACTMAP PERP ERAP2 FAM228B MTMR8 SULT1A1 STAM TIMM44 ASB6 UCK1 POLR1G HAGH MIEF1 SYNJ1 WDR41 SIRPA AP1B1 LSM5 TMEM38A RAD51B SETD6 AK3 USP40 NFYC XKR6 RNF216 DPY19L4 SNX15 MYO5C ABITRAM FLAD1 EFNA1 TPRA1 TMEM131 JMJD8 DPYD COG8 DIP2A RFTN1 CA7 AMDHD1 CEP85L PDLIM2 THOC2 ZSWIM3 HNRNPAB GPR55 HNRNPUL1 TMEM179B C3orf80 ZNF34 MXRA7 NBEAL2 IDUA ZNF708 TPCN2 PDCD4 YWHAE CENPQ SUV39H1 POLH SNRK GEMIN6 ESF1 PI4KA BDH2 NCOR1 EMG1 TNFRSF18 LCP2 TBCD KCTD1 RRAGD HEXIM2 FGF2 LRRC8E GPR137 NUDCD3 SLC30A6 ZC3H3 BLOC1S5 POFUT3 CYP2E1 DHRSX MACC1 MT1F ACP5 NUDT7 TNNI2 CLDN15 PRICKLE1 DORIP1 EZH1 HEMK2 ABHD16B TRIM56 COL4A4 CHAMP1 S1PR4 PRKCD MC1R ETS1 BANK1 CCDC175 ZNF133 MYO1E PSMD4 SMIM14 TM7SF3 FBXO27 PPAT TBL3 MEPCE DHFR2 AP2B1 ITPKB ANGEL1 SCARB1 NME6 SLC23A2 CAB39L TUBD1 DISP1 C6orf120 PRKCA CFAP36 PRKCZ ZNF555 FSCN1 PIP4K2C KBTBD7 ACVR2B ZSCAN26 MAT2A ZNF141 PLAUR HDAC4 RAB31 TNPO2 RHBDL1 ANKRD42 LMBR1 IRF5 HARS1 GPT2 UCKL1 GYS1 CHKA RNF5 BTF3L4 ACSF2 RGL3 FBL ZNF253 ZFP62 STOM SPAG1 ZNF865 ANKIB1 NDUFAF7 CD200 OAS2 SIPA1L1 TTC8 ABCF2 EDC3 CNNM4 COLGALT1 PLEKHA1 DST PLEKHG7 TMEM125 ENDOD1 CST3 MBNL3 TTF1 NLRC3 TOX4 SERF1B TMEM245 SHISA5 SIMC1 ERLN ZNF2 LPCAT3 NIPSNAP3A ZNF680 POPDC2 RHOC HIBCH MT2A TRMT5 ZNF595 PPP2R5D PTBP3 TIAL1 CDKL3 IFIT5 PLSCR1 GMPR RYK KRCC1 RFK TRIM32 C9orf40 ZBTB34 LIME1 ALDH7A1 SLC25A23 BTBD2 ICA1 WDR12 D2HGDH SRSF10 RRAD SNX29 SERAC1 RSRP1 PRPS2 ZNF81 GON4L SLC22A17 TBC1D20 KLHDC9 RIPK1 SLC9A7 GLO1 E2F2 GNGT2 FAM110B GPR65 PIGV MED18 EID3 ITGAM SIT1 AP1AR IMMP1L SRC FKBP1B ZNF507 SMARCA5 TYROBP DECR2 ELAVL1 EXOC3L4 S100A11 CCDC93 CETN3 APOBEC3H SPIN4 CCND1 VANGL1 C19orf18 IQCK MSH6 TBC1D13 CSNK1G1 MYO9A CD2AP ASTE1 LRRC37A3 ITPRIP FAM32A RBCK1 DDX43 AMY2B MESP1 ZNF627 SLC9B1 HNRNPLL RBM12B CEP295 ZBTB38 NCOA4 CPLANE2 LIN9
Column: jciinsight-7-151482-s134.xlsx-Table_S6-Unnamed_16
Caption: Supplemental tables 1-11

Paper: PMC9714781 (part 1 of 3)
